Source: Rummagene, which extracts columns of genes from supplementary tables. Genes are given as human symbols even where the study used another organism, and not in the table's order.

Genes (24): ITGA6, ANPEP, KDR, ITGB1, CDH2, ICAM1, FLT4, ITGA5, ITGAV, ENG, CDH5, VCAM1, FLT1, ICAM2, TIE1, ITGA2, ITGB3, VWF, TEK, ITGA3, ITGA7, GAPDH, PTPRM, CD151
Column: 41467_2022_31981_MOESM3_ESM.xlsx-Fig2-Unnamed_1; 41467_2022_31981_MOESM3_ESM.xlsx-Fig2-Unnamed_25

Genes (11): IGFBP7, RGS5, GAPDH, CXCL8, ANXA1, ANTXR1, SPARC, ACKR3, THY1, GLI1, PLXDC1
Column: 41467_2022_31981_MOESM3_ESM.xlsx-SFig3-Unnamed_2

Genes (5): GAPDH, ITGA3, FGFR1, ITGAV, ITGB1
Column: 41467_2022_31981_MOESM3_ESM.xlsx-SFig4-gene_name

Paper: PMC9314429
